Paper: PMC6414553
Source: Rummagene, which extracts columns of genes from supplementary tables. Genes are given as human symbols even where the study used another organism, and not in the table's order.

Column: 41467_2019_8794_MOESM7_ESM.xlsx-T2_DIFFERENTIAL_GENES-DIFFERENTIALLY_EXPRESSED_GENE_LIST
Caption: days of life to DOL0 (Fig. 3a). Specifically, for DOL3 vs. DOL0 we detected 112**5**  Supplementary Data 5
Genes (1749): A4GALT, ABCA1, ABCA13, ABCB10, ABCB5, ABCB9, ABCC3, ABCC4, ABCG2, ABHD13, ABHD5, ABI3, ABLIM3, ABTB1, ACHE, ACOT2, ACOT7, ACP1, ACP2, ACP5, ACRBP, ACSF2, ACSL1, ACSL4, ACSL6, ACSM3, ACTR10, ADA, ADA2, ADCK2, ADCK5, ADD1, ADD2, ADGRG1, ADGRG3, ADGRG5, ADIPOR1, ADORA3, AFAP1, AFAP1L2, AFDN, AFTPH, AGBL5, AGFG1, AGO2, AGRN, AGTPBP1, AHSP, AIDA, AJM1, AK1, AK7, AKAP19, AKAP7, AKAP8L, AKIRIN1, AKT1S1, AKT2, ALAD, ALAS2, ALDH16A1, ALDH1A1, ALDH1B1, ALDH5A1, ALOX15, ALOX5AP, ALPL, AMN1, ANK1, ANKH, ANKLE1, ANKRD22, ANKRD34B, ANKRD9, ANO9, ANP32B, ANTKMT, ANXA3, ANXA7, AP1S1, AP2A1, AP2B1, AP2M1, AP2S1, APLF, APMAP, APOBEC2, APOBEC3D, APOBEC3F, APOBEC3G, APOL1, APOL3, APOL6, APOM, APOO, AQP1, AQP10, AQP3, AQP9, ARF1, ARF4, ARG1, ARHGAP42, ARHGEF10L, ARHGEF12, ARHGEF37, ARL2, ARL4A, ARL6IP1, ARPIN, ART4, ASAP1, ASAP3, ASB2, ASCC2, ASCL2, ASH2L, ASNSD1, ASPH, ASPHD2, ATAD3A, ATF3, ATG14, ATG4A, ATG4D, ATG9A, ATOSB, ATP13A1, ATP13A3, ATP1B2, ATP2C2, ATP5F1B, ATP5F1E, ATP6V0E2, ATP6V1C1, ATP6V1D, ATP7A, ATP9A, AUH, AURKB, AZU1, B3GNT5, B3GNT7, B4GALNT3, B4GALT3, BABAM1, BACE1, BACE2, BAG1, BAG2, BAG6, BAK1, BASP1, BATF2, BATF3, BBOF1, BCAM, BCAT1, BCL2A1, BCL2L1, BCL2L13, BCL6, BCL9L, BECN1, BEND2, BEST1, BICDL1, BIRC2, BLOC1S6, BLVRB, BMP2K, BMX, BNIP3L, BPGM, BPI, BRAF, BRD4, BRK1, BROX, BRWD3, BSDC1, BSG, BST2, BTBD19, BTF3, BTNL8, C11orf58, C11orf71, C16orf86, C17orf67, C1D, C1GALT1, C1QA, C1QB, C1QC, C1orf116, C1orf216, C1orf52, C2, C20orf204, C2orf81, C4BPA, C9orf153, C9orf40, C9orf78, CA1, CA2, CA4, CA8, CAB39, CACNB1, CALCOCO2, CALHM2, CALHM6, CAMK1, CAMP, CAPN12, CAPN15, CAPN5, CARD9, CARM1, CASC3, CASP5, CASTOR2, CAT, CBR1, CCDC134, CCDC18, CCDC186, CCDC28B, CCDC34, CCDC68, CCDC85B, CCDC91, CCL5, CCNDBP1, CCNE1, CCNI, CCNJL, CCPG1, CCR4, CCRL2, CCS, CD101, CD177, CD24, CD27, CD274, CD2AP, CD300LD, CD4, CD40, CD5, CD55, CD58, CD59, CD7, CD74, CDC16, CDC25B, CDC27, CDC34, CDC42BPA, CDC45, CDC6, CDCA3, CDCA4, CDCA5, CDH1, CDIPT, CDK12, CDK14, CDK18, CDK8, CDKL1, CDKN1C, CDKN2D, CDT1, CEACAM1, CEACAM4, CEACAM6, CEACAM8, CEBPD, CEP131, CEP55, CEP76, CES4A, CETN2, CHAC2, CHCHD10, CHEK1, CHI3L1, CHID1, CHIT1, CHLSN, CHMP3, CHPF, CHPT1, CHST12, CHST2, CHSY1, CHTF18, CIMAP1B, CISD2, CISD3, CITED2, CKAP4, CKB, CKLF, CKS2, CLC, CLCN3, CLEC2L, CLEC4D, CLEC4E, CLEC4F, CLEC5A, CLIC2, CLIC3, CLIP3, CLK3, CLPX, CLU, CMAS, CMBL, CMTM2, CNIH3, CNPPD1, CNTNAP3, COA8, COL17A1, COL8A2, COLQ, COMMD4, COMTD1, COPS2, COPS3, CORO1B, COX20, COX6B1, COX7A2, COX7B, CPD, CPEB4, CPOX, CR1, CR1L, CRAT, CREB5, CREBL2, CREBRF, CREG1, CRIP2, CRIPT, CRISP3, CRYL1, CRYM, CSDE1, CSF1R, CSGALNACT2, CST3, CST7, CTBS, CTLA4, CTNNAL1, CTSB, CTSE, CTSG, CTSW, CUL4A, CX3CR1, CXCL1, CXCL10, CXCL8, CXCR1, CXCR2, CXCR3, CYB561, CYB5A, CYB5R1, CYB5R3, CYBRD1, CYP1B1, CYP4F3, CYSTM1, DAAM2, DACH1, DAGLA, DAP, DBP, DCAF10, DCAF11, DCAF12, DCAF6, DCK, DCP1B, DCPS, DCTN4, DCUN1D1, DDB1, DDI2, DDX11, DDX3X, DDX60, DEFA3, DEFA4, DENND4A, DENND6B, DEPP1, DGAT2, DGCR6L, DHRS13, DHRS3, DHX29, DHX40, DHX58, DLG3, DMAC2L, DMTN, DNAJA1, DNAJA2, DNAJA4, DNAJB2, DNAJB4, DNAJB9, DNAJC6, DNM1, DNPH1, DOCK4, DOCK5, DOHH, DOK2, DOK4, DORIP1, DPCD, DPH3, DPM2, DPP7, DSC2, DSP, DTL, DTX1, DUSP1, DUSP5, DYNC2I2, DYNLL1, DYRK3, E2F1, E2F2, E2F4, ECI1, ECSIT, EDIL3, EIF1, EIF1AY, EIF1B, EIF2AK1, EIF3J, EIF5, EIF5A2, ELANE, ELL2, ELOB, ELOF1, ELOVL6, EMB, EMC3, EMID1, ENDOD1, ENDOG, ENG, ENTPD1, ENTPD5, ENTPD7, EPB41, EPB42, EPHB2, EPM2A, EPN2, EPOP, EPOR, EPS8L2, EPSTI1, ERBB2, ERFE, ERG, ERLIN1, ERMAP, ESPL1, ESPN, ETFRF1, ETS2, ETV7, EVA1B, EVPL, EXOC6, EXOSC5, F12, F2RL3, F5, F8, FAH, FAHD1, FAM110A, FAM111B, FAM117A, FAM120AOS, FAM149B1, FAM20B, FAM228B, FAM89B, FANCA, FANK1, FASLG, FASN, FAXDC2, FBLN7, FBP1, FBXL3, FBXL4, FBXL6, FBXL8, FBXO30, FBXO34, FBXO41, FBXO48, FBXO6, FBXO7, FBXO9, FBXW4, FCAR, FCER1A, FCGR2A, FCHO2, FCRL6, FDFT1, FDXR, FECH, FEM1C, FEN1, FGD4, FGFBP2, FGFR1OP2, FGFRL1, FHDC1, FIS1, FKBP1B, FKBP5, FKBP8, FKBP9, FLACC1, FLCN, FLOT2, FLT3, FMNL2, FNBP1L, FNDC10, FNIP1, FOLR2, FOS, FOXM1, FOXO3, FOXO4, FOXP3, FOXP4, FPGS, FPGT, FPR2, FRMD3, FRMD4A, FTH1, FTL, FUNDC2, FURIN, FXYD6, FZD5, FZR1, G0S2, GAB1, GABARAP, GABARAPL1, GABARAPL2, GADD45A, GADD45GIP1, GAL, GALM, GALNT14, GALNT5, GAPVD1, GAS2L1, GATA1, GATA3, GBGT1, GBP1, GBP3, GBP4, GBP5, GCA, GCAT, GCLC, GCLM, GCNA, GDE1, GDF15, GET3, GFOD2, GFUS, GHITM, GID4, GINS2, GIPC1, GIPC3, GK, GLMP, GLRX5, GLT1D1, GLUL, GMPR, GNA12, GNAQ, GNAS, GNAZ, GNLY, GOLGA7, GOLGA7B, GP6, GP9, GPBAR1, GPCPD1, GPLD1, GPR141, GPR146, GPR160, GPR68, GPR84, GPX1, GPX4, GRAMD1B, GRAMD1C, GRB10, GRINA, GSK3A, GSKIP, GSPT1, GTSE1, GUK1, GYG1, GYPA, GYPB, GYPC, GYPE, GZMB, GZMH, H1-0, H1-10, H1-2, H2AC11, H2AC25, H2AJ, H2BC5, HACD1, HAGH, HAL, HBE1, HBM, HBQ1, HBS1L, HBZ, HDGF, HECTD4, HECW2, HEMGN, HEPACAM2, HERC5, HES4, HES6, HEXIM1, HEXIM2, HGH1, HIC1, HIGD1A, HIPK3, HIVEP3, HK1, HLA-DMA, HLA-DPA1, HLA-DPB1, HLA-DQB1, HLA-DRB5, HMBS, HMGN5, HP, HPGD, HPS1, HSPA13, HYAL3, HYCC2, IBA57, ICAM4, ID3, IDI1, IDO1, IDUA, IFI35, IFI44, IFI44L, IFI6, IFIH1, IFIT1, IFIT1B, IFIT2, IFIT3, IFNAR1, IFNGR1, IFRD2, IFT20, IFT52, IFT74, IGF2, IGF2BP2, IGFBP4, IL12RB1, IL15RA, IL18R1, IL18RAP, IL1B, IL1R1, IL1R2, IL1RAP, IL2RA, IL2RB, IL32, IL3RA, IL40, IL5RA, INF2, INPP5K, IPMK, IQSEC2, IRAG1, IRAK3, IRS2, ISCA1, ISCU, ISG15, ITGA2B, ITGA3, ITGA9, ITGB3, ITGB7, ITLN1, ITSN1, JAZF1, JCHAIN, JSRP1, JUP, KANK2, KAT2B, KAZN, KBTBD7, KCMF1, KCNC3, KCNE1, KCNH2, KCNH3, KCNJ15, KCNJ2, KCNMB1, KCTD17, KCTD9, KDM7A, KEL, KHK, KIAA0232, KIAA0319, KIAA0825, KIAA1191, KIAA1586, KIDINS220, KIF18B, KIF1B, KIF27, KIFC1, KLC2, KLC3, KLF1, KLF3, KLF5, KLHDC2, KLHDC7B, KLHL2, KNDC1, KPNA1, KREMEN1, KRT1, L1TD1, LAMB2, LAMP3, LAMTOR5, LANCL3, LAP3, LCN2, LEPR, LFNG, LGALS2, LGALS3, LGALS3BP, LGALS9, LGALS9C, LHPP, LIMS2, LIN54, LIN7A, LIPH, LIPN, LLGL1, LLGL2, LNPK, LNX2, LPIN2, LRFN3, LRFN4, LRG1, LRP10, LRRC2, LRRC3, LRRC45, LRRC56, LRRC75A, LRRN1, LSM12, LTBP2, LTF, LY6E, LY96, LYL1, LYNX1, LYSMD3, LZTFL1, MACO1, MAF1, MAK, MAN1A1, MAN2A2, MANSC1, MAOA, MAP1LC3B, MAP1LC3B2, MAP2K2, MAP2K3, MAP2K7, MAP3K13, MAP3K20, MAP4K5, MAPK1, MARCHF2, MARCHF3, MARCHF6, MARCHF8, MARCKS, MARCO, MARF1, MARK3, MAT2B, MATK, MBD5, MBNL3, MBOAT2, MCEMP1, MCM4, MCOLN1, MCRIP2, MCTP2, MDGA1, MED12L, MED13L, MED21, MED25, MEOX1, METTL9, MEX3D, MFGE8, MFN2, MFSD2B, MGAM, MGAM2, MICAL2, MICAL3, MICALL2, MIMS2, MINPP1, MKI67, MKNK1, MKRN1, MLC1, MME, MMP24OS, MMP25, MMP8, MMP9, MOB1B, MOB4, MOSPD1, MOV10, MPC2, MPIG6B, MPO, MPP1, MPZL2, MPZL3, MRAS, MRC1, MRC2, MRFAP1, MRM1, MRPL12, MS4A3, MSI2, MSMO1, MSR1, MST1, MTLN, MTMR3, MX1, MXI1, MYCL, MYL4, MYL6, MYL9, MYNN, MYO10, MYO1D, MYOF, MYZAP, MZB1, NAA30, NAA50, NABP1, NAGPA, NAIP, NAMPT, NANS, NAP1L5, NAPA, NAPG, NARF, NATD1, NBR1, NCAM1, NCAPH, NCEH1, NCKIPSD, NCOA4, NCR3, NDEL1, NDUFA2, NDUFA5, NEBL, NECAB2, NEDD4, NEDD4L, NEURL1, NFE2, NFE2L3, NFIA, NFIL3, NFIX, NHLRC4, NHSL3, NIBAN1, NICOL1, NID1, NINJ2, NKD1, NKG7, NLRC4, NME4, NME8, NMNAT3, NMUR1, NOC4L, NOS3, NOXA1, NPDC1, NPIPB2, NPL, NPRL3, NPTXR, NR4A2, NRBF2, NRDC, NRGN, NRROS, NSUN3, NSUN7, NTAN1, NTHL1, NUCB1, NUDT14, NUDT4, NUP153, NUP210, NUP98, OAS1, OAS2, OAS3, OASL, OAT, OAZ1, OAZ2, ODAD4, ODC1, OLFM4, OLIG2, OLR1, OPA1, OPTN, OR2W3, ORC1, ORM1, ORMDL3, OSBP2, OSBPL1A, OSBPL5, OSBPL6, OSBPL8, OSER1, OSM, OTUD7B, OXSR1, OXTR, P2RX7, P2RY13, P2RY14, PA2G4, PABIR1, PACSIN1, PADI4, PAGE2B, PAIP2, PALLD, PANK3, PAOX, PAPOLA, PAQR4, PAQR9, PARD6A, PARP10, PARP12, PARP14, PARP3, PBX1, PCBD1, PCGF5, PCMT1, PCMTD1, PCNX1, PCP2, PCSK1N, PCTP, PCYT1B, PDCD10, PDE2A, PDGFA, PDLIM1, PDZD8, PDZK1IP1, PELI1, PEMT, PER1, PF4V1, PFDN4, PFKFB2, PFKFB3, PGLYRP1, PGM2L1, PGM5, PHF19, PHGDH, PHLPP2, PHOSPHO1, PI3, PI4K2A, PICALM, PIDD1, PIEZO1, PIGC, PIGQ, PIK3R3, PIK3R6, PIM1, PINK1, PIP4K2A, PIP5K1B, PITHD1, PJA2, PKMYT1, PLA2G4C, PLAAT3, PLAAT4, PLB1, PLBD1, PLCL2, PLD4, PLEK2, PLEKHA3, PLEKHF1, PLIN4, PLIN5, PLK1, PLVAP, PLXNB2, PLXND1, PMAIP1, PML, PMVK, PNKD, PNOC, PNP, PNPLA2, PNPLA8, PNRC1, POC1B, POLD1, POLL, POLR1D, POP7, PPARGC1B, PPM1A, PPME1, PPOX, PPP1CB, PPP1R15A, PPP1R3B, PPP2R5B, PPP3R1, PPP4R2, PRADC1, PRDM5, PRDX1, PRDX2, PRDX5, PRDX6, PRF1, PROK2, PRPF18, PRPSAP2, PRR5, PRSS33, PRTN3, PRXL2B, PSMB10, PSMB9, PSMD4, PSME2, PSME4, PSMF1, PSRC1, PTCRA, PTEN, PTGDR, PTGDR2, PTGES3, PTGIR, PTGS2, PTMS, PTPN4, PTPRF, PTPRN, PTRH1, PTS, PTTG1, PTX3, PUSL1, PWWP2B, PXDN, PYGL, PYROXD2, QPCT, QSOX2, QTMAN, R3HDM4, RAB27A, RAB2B, RAB36, RAB3IL1, RAB3IP, RAB44, RAB5A, RAB6A, RAB6B, RAD17, RAD23A, RAD51, RALBP1, RANBP10, RANBP9, RAP1A, RAP1GAP, RAP2A, RAPGEF2, RASGRP3, RB1CC1, RBM38, RBM47, RBPJ, RBX1, RCL1, RCOR3, RECQL4, REPS2, RETN, RETREG2, REXO2, RFESD, RFTN1, RFX3, RGCC, RGL4, RGS10, RGS16, RGS2, RGS6, RHAG, RHCE, RHD, RHOBTB1, RHOBTB2, RHOC, RHOF, RHPN1, RICTOR, RIDA, RILP, RILPL1, RIN1, RIOK3, RIPOR3, RLIG1, RMC1, RMDN3, RMND5A, RNASE3, RNASEH2A, RNF10, RNF11, RNF123, RNF139, RNF14, RNF141, RNF144B, RNF149, RNF175, RNF182, RNF187, RNF19A, RNF208, RNF217, RNF5, ROGDI, ROPN1L, RPGR, RPIA, RPL21, RPP25, RPS6KA4, RRAGA, RRAGB, RRAS, RRM2, RSPH9, RSRC1, RSU1, RTL5, RTN4IP1, RTP4, RUBCNL, RUNDC3A, RXRA, RYBP, S100A12, S100A8, S100A9, S100P, S1PR2, S1PR5, SAC3D1, SACK1A, SACK1D, SACK1F, SACK1G, SAMD4A, SAMD9L, SAMSN1, SAP18, SAPCD2, SBK1, SCO2, SCOC, SCRIB, SCYL2, SDC3, SDCBP, SDE2, SDSL, SEC14L1, SEC14L4, SEC14L5, SEC62, SECISBP2, SELENBP1, SELENOK, SEMA3C, SEMA6B, SEPTIN4, SERF2, SERINC1, SERINC3, SERPINB10, SERPING1, SERPINI1, SERTAD2, SESN3, SFRP2, SGIP1, SGMS1, SGMS2, SH2D2A, SH3BGRL, SH3BP5L, SH3GL1, SH3GLB1, SH3GLB2, SH3PXD2B, SHARPIN, SHCBP1, SHISA7, SHLD1, SHMT2, SHOC2, SIAH2, SIDT2, SIGIRR, SIGLEC1, SIGLEC8, SIPA1L2, SIT1, SKAP2, SKP1, SLAMF7, SLAMF8, SLC11A1, SLC14A1, SLC16A1, SLC16A6, SLC18B1, SLC1A5, SLC22A16, SLC22A23, SLC22A4, SLC25A1, SLC25A22, SLC25A23, SLC25A37, SLC25A38, SLC25A39, SLC25A46, SLC26A8, SLC27A1, SLC27A3, SLC29A1, SLC2A1, SLC2A14, SLC2A3, SLC2A4, SLC2A6, SLC33A2, SLC37A2, SLC37A3, SLC38A5, SLC40A1, SLC43A1, SLC46A1, SLC4A1, SLC66A2, SLC6A12, SLC6A19, SLC6A8, SLC6A9, SLC7A5, SLCO4C1, SLFN14, SLPI, SLU7, SLX9, SMIM1, SMIM24, SMIM5, SMOX, SMPD3, SNCA, SNED1, SNPH, SNX16, SNX22, SNX3, SNX32, SNX33, SNX4, SOCS3, SOD1, SOD2, SORBS1, SORBS3, SOS2, SOX6, SPATS2L, SPECC1, SPHK2, SPINDOC, SPINT1, SPNS3, SPOCD1, SPON2, SPRYD7, SPSB1, SPSB3, SPTA1, SPTB, SPX, SRGN, SRPK1, SRRD, SRSF8, SRXN1, SSBP3, SSBP4, ST13, ST3GAL1, ST3GAL2, ST6GALNAC1, ST6GALNAC3, ST6GALNAC4, ST7, ST8SIA1, STAC3, STAG2, STAM, STAT1, STAT2, STAU1, STEAP3, STEAP4, STK11, STK17A, STMP1, STOM, STOML2, STRADB, STRAP, STX18, STX7, STXBP1, STXBP3, STYK1, SUCO, SUDS3, SUGT1, SULT1B1, SUPT4H1, SVBP, SWT1, SYAP1, SYNM, SYTL3, TAB2, TAB3, TAL1, TALDO1, TANGO2, TANK, TAP1, TAX1BP1, TBC1D15, TBC1D17, TBC1D22B, TBC1D23, TBC1D25, TBCEL, TBL1XR1, TBPL1, TBX21, TCEA1, TCEANC, TCF19, TCF3, TCN1, TCN2, TCP11L2, TDP2, TDRD9, TECTA, TEDC1, TEF, TELO2, TENT5C, TERF2IP, TESC, TESK1, TET2, TFCP2L1, TFDP1, TFDP2, TFE3, TFPI, TFR2, TFRC, TGFA, TGFBR3, TGM2, TGM3, THAP5, THBD, THEM5, THEM6, THOC3, THOC7, THOP1, TIAM2, TIGIT, TIMELESS, TK1, TLCD4, TLN2, TLR1, TLR2, TLR4, TLR5, TLR8, TM7SF2, TMBIM1, TMC5, TMCC2, TMCC3, TMCO4, TMED7, TMEM14B, TMEM14C, TMEM158, TMEM160, TMEM161A, TMEM170B, TMEM183A, TMEM201, TMEM229B, TMEM238, TMEM245, TMEM252, TMEM45B, TMEM59, TMEM63B, TMEM71, TMEM86A, TMEM86B, TMEM8B, TMEM9B, TMOD1, TMPRSS9, TNFAIP6, TNFRSF10C, TNFRSF18, TNFRSF9, TNFSF12, TNIP1, TNNT1, TNPO1, TNS1, TNXB, TONSL, TOP1, TOX2, TP53I13, TPGS2, TPM1, TPPP3, TPRG1L, TPST1, TPT1, TRAK2, TRAPPC6A, TREML2, TREML4, TRIB1, TRIM10, TRIM22, TRIM23, TRIM58, TRIP12, TRIQK, TRMT1L, TRPM6, TSEN54, TSG101, TSPAN17, TSPAN2, TSPAN4, TSPAN5, TSPAN7, TSPAN9, TSPO2, TTC1, TTC21A, TTC22, TTC39A, TTPAL, TTYH3, TUBB2A, TUBB4B, TXN, TXNDC16, TXNL1, TXNRD2, TYMS, UBA52, UBA7, UBAC1, UBALD1, UBALD2, UBAP1, UBB, UBE2B, UBE2C, UBE2D1, UBE2D3, UBE2F, UBE2H, UBE2K, UBE2L6, UBE2M, UBE2O, UBE2W, UBL5, UBL7, UBQLN1, UBR2, UBXN10, UBXN2B, UBXN6, UCP2, UGCG, UHRF1, UIMC1, UPK3A, UQCR11, UQCRB, UROD, USF3, USP12, USP15, USP18, USP32, USP6NL, USP7, USP9X, VAMP4, VAMP5, VAMP7, VASH1, VBP1, VCF1, VCF2, VCPKMT, VIL1, VNN1, VNN2, VPS26A, VSIG10, VSIG4, VTI1B, VWCE, VWF, WAC, WARS1, WASF2, WASHC2C, WBP2, WBP4, WDFY3, WDR13, WDR18, WDR26, WDR45, WDR54, WDR62, WDR90, WDTC1, WFS1, WIPI1, WIPI2, WNK1, XAF1, XCL2, XG, XK, XPO7, XRCC3, YBX1, YBX3, YIPF2, YIPF3, YIPF6, YOD1, YPEL3, YPEL4, YPEL5, YY1AP1, ZBP1, ZBTB44, ZC3H12D, ZDHHC1, ZDHHC17, ZDHHC2, ZDHHC3, ZER1, ZFAND4, ZFAND5, ZFYVE1, ZFYVE16, ZFYVE28, ZMAT2, ZNF117, ZNF143, ZNF254, ZNF267, ZNF346, ZNF354A, ZNF385A, ZNF414, ZNF438, ZNF451, ZNF493, ZNF593, ZNF608, ZNF653, ZNF683, ZNF703, ZRANB1, ZSCAN5A, ZWINT

Column: 41467_2019_8794_MOESM8_ESM.xlsx-T3_DIFFERENTIAL_PROTEINS-DIFFERENTIALLY_EXPRESSED_PROTEINS
Caption: A total of **6**  Supplementary Data 6
Genes (48): AFP, AGT, APCS, APOB, APOL1, C1QB, C1R, C1S, C6, C7, C8A, C8B, C8G, C9, CAMP, CD5L, CFB, CP, F12, F13B, F5, FGA, FGB, FGG, H4C1, HABP2, HBA1, HP, HPR, HRG, IGFBP2, ITIH3, JCHAIN, LGALS3BP, LPA, LRG1, LTF, ORM1, ORM2, PI16, PROS1, SAA1, SAA2, SAA4, SERPINA1, SERPINA3, TF, VWF
